Paper: PMC11705767
Source: Rummagene, which extracts columns of genes from supplementary tables. Genes are given as human symbols even where the study used another organism, and not in the table's order.

Column: mmc1.pdf-2-Unnamed_0; mmc3.pdf-39-Unnamed_0
Genes (12): HOXB9, TBXT, SOX2, OTX2, HOXA1, NANOG, SOX1, CDX2, PAX6, FOXG1, POU5F1, GBX2

Column: mmc1.pdf-6-Genes; mmc3.pdf-43-Genes
Genes (24): NANOG, OLIG2, SOX2, HOXB9, HOXB4, HOXB2, HOXA1, EOMES, ISL1, CDX2, OTX2, TBXT, CDH2, GBX2, POU5F1, PAX3, HOXB8, SOX17, ATOH1, PAX7, LHX2, KRT14, GAPDH, PAX6

Column: mmc3.pdf-5-Unnamed_4
Genes (25): CDH2, WNT5B, PAX8, SP5, PAX2, TBXT, MSX1, LEF1, ZSCAN10, ZBTB16, NDNF, WNT5A, EN1, NKD1, NEUROG2, POU3F2, NANOG, ZFP42, WLS, EN2, CDH1, TGFB2, NODAL, CRB2, POU5F1

Column: mmc3.pdf-5-Unnamed_5
Genes (22): HOXB8, HOXB6, MKI67, HOXB9, HOXA6, PCNA, MCM4, HOXB5, HOXA9, HOXA5, HOXA4, HOXB7, HOXB2, HOXA7, SOX2, HOXB1, HOXA2, HOXB3, HOXB4, HOXB13, HOXA3, HOXA1

Column: mmc3.pdf-8-Unnamed_7
Genes (15): WNT5A, TBXT, FGF8, TNNC1, MYOD1, SIX1, SMYD1, CACNA1S, PAX7, KLHL41, MEOX2, SP5, MYL4, CACNG1, SOX2
